Paper: PMC2643051
Gene lists read by software from the paper's tables and supplementary files (Rummagene). Names were converted to human gene symbols, whatever the organism studied; row order is not kept.

Column: JMG-46-03-0145.nxml--Gene
Caption: is considerable variation in the relative frequency of these three primary LHON mutations worldwide (**table 1**)  Pathogenic mtDNA mutations associated with Leber hereditary optic neuropathyMT-ND1MT-ND4MT-ND6MT-ND4LMT-ND5
Genes (5): MT-ND1, MT-ND6, MT-ND5, MT-ND4L, MT-ND4
